Source: Rummagene, which extracts columns of genes from supplementary tables. Genes are given as human symbols even where the study used another organism, and not in the table's order.

Genes (55): AMBP, ARG1, ARG2, BAGE, C1S, C3, C4BPA, C8A, CASP10, CCL27, CCR1, CLEC6A, COLEC12, CRP, CTAGE1, CTCFL, DDX43, GAGE1, HLA-G, IFNA1, IFNA2, IFNA7, IFNA8, IFNB1, IL12B, IL17F, IL19, IL1A, IL2, IL22RA2, IL23A, IL23R, IL2RG, IL5, KIR3DL1, KLRF1, LRRN3, LY86, MAGEC2, MBL2, NEFL, NOL7, PMCH, SEMG1, SH2D1B, SPA17, SPANXB1, SPO11, SSX1, SYCP1, TMEFF2, TNFSF11, TPTE, ULBP2, XCL2
Column: pone.0280364.s008.docx-0-Gene_symbol
Caption: were upregulated and 23 genes were downregulated in short overall survival patients (Fig 4C) (**S5 Table**)  List of genes found upregulated in short survival patients among blood patients.(DOCX)  Click here for additional data file

Genes (39): AMBP, ARG1, BAGE, C4BPA, C8A, CCR1, CDK1, COLEC12, CRP, CTAG1B, CTCFL, FN1, GAGE1, IFNA1, IFNA7, IFNA8, IFNB1, IL12B, IL17F, IL1A, IL2, IL22RA2, IL5, LBP, LRRN3, MAGEB2, MAGEC2, NEFL, PBK, PLAU, RAG1, SEMG1, SPANXB1, SSX1, SYCP1, TMEFF2, TPTE, ULBP2, XCL2
Column: pone.0280364.s006.docx-0-Gene_symbol
Caption: found to be significantly upregulated and eight genes downregulated in short overall survival patients (**S3 Table**)  List of genes found upregulated in short survival patients among the whole cohort of patients.(DOCX)  Click here for additional data file

Genes (22): ANXA1, CD276, CD36, CD44, CDK1, CREB5, CTAG1B, FN1, IFIT2, IL1RAP, ITGA2, LBP, MAGEB2, MAGEC2, MFGE8, NT5E, PBK, PLAU, RAG1, SSX1, ULBP2, VEGFA
Column: pone.0280364.s007.docx-0-Gene_symbol
Caption: downregulated in short overall survival patients compared to long overall survival patients (Fig 4B) (**S4 Table**)  List of genes found upregulated in short survival patients among solid patients.(DOCX)  Click here for additional data file

Paper: PMC9844904
